Source: Rummagene, which extracts columns of genes from supplementary tables. Genes are given as human symbols even where the study used another organism, and not in the table's order.

Genes (5): IGF1 IFI27 AKT1 CCND2 GAPDH
Column: fmicb-16-1607131.nxml-Table_2-Gene

Paper: PMC12408564
